Source: Rummagene, which extracts columns of genes from supplementary tables. Genes are given as human symbols even where the study used another organism, and not in the table's order.

Genes (220): ABL1, AKT1, APAF1, ARAP1, ASAP1, ASAP2, ATF2, ATM, ATP2C1, ATP2C2, BAD, BAK1, BAX, BBC3, BCL2A1, BCL2L2, BECN1, BRCA1, CASP10, CASP2, CASP3, CASP7, CASP9, CBL, CBX4, CCL11, CCL2, CCNA2, CCNE1, CCR2, CCR3, CCR5, CDC25C, CDK1, CDK2, CDKN1A, CDKN1B, CDKN2A, CHEK2, CHUK, CRK, CRKL, CTLA4, CXCL8, CYBA, CYBB, CYLD, DAG1, DDIT4, DECR1, DFFA, DFFB, DIABLO, DOCK1, DRAM1, DUSP1, DYRK2, E2F1, EIF4EBP1, ELK1, ELK4, ELMO1, EP300, FADD, FAS, FASLG, FES, FGR, FOS, FOXK1, FOXO3, GAB1, GAB2, GRB10, GRB2, H2AX, H2BC21, H3-4, HCK, HIPK2, HSPB1, IGFBP1, IKBKG, IL1A, IL1B, IL1R1, IL1R2, IL1RN, IL4, IL4R, IL6, IL6R, INPP5D, IRAK1, IRAK2, IRAK4, IRF1, IRS1, ITPR1, ITPR2, ITPR3, JAK1, JAK2, JMY, JUN, KAT5, KCNIP3, KHDRBS1, KHSRP, MAP2K1, MAP2K3, MAP2K4, MAP2K6, MAP2K7, MAP3K1, MAP3K7, MAPK1, MAPK10, MAPK12, MAPK13, MAPK14, MAPK3, MAPK8, MAPK9, MAPKAPK2, MCL1, MCU, MDC1, MDM2, MYD88, NCF1, NCF2, NCF4, NF1, NFATC1, NFATC2, NFATC3, NFATC4, NFKBIA, ORAI1, PDPK1, PELI1, PELI2, PELI3, PIAS3, PIDD1, PKN1, PKN2, PLA2G4A, PLA2G4C, PLCB2, PLCG1, PMAIP1, PPM1D, PPP1R13B, PRDM1, PRKCA, PRKCB, PRKCD, PRKCE, PRKCH, PRKCZ, PRKD1, PRKDC, PTEN, PTGS2, PTPN11, PTPN6, RAC1, RAF1, RAP1A, RAP2A, RAPGEF1, RIPK1, RNF168, RNF8, RPS6KB1, RYR1, RYR2, RYR3, SESN1, SESN2, SET, SGK1, SGK2, SGK3, SH3KBP1, SHC1, SIAH1, SIAH2, SIRT1, SLC8A1, SOCS1, SOS1, STAT1, STAT3, STIM1, STIM2, STK11, TAB1, TAB2, TAB3, TERT, TP53, TP53BP1, TP53BP2, TP53I3, TP53INP1, TP53RK, TRAF6, TRIM28, TSC1, TSC2, TYK2, ULK1, WAS, WASL, WEE1, WIPF1, ZFP36
Column: AGM2-8--s005.xlsx-DEG_OSIS-Supplementary_Table_S1_Nodes_that_underwent_modulation_in_response_to_stimulation_by_the_CYBB_node; AGM2-8--s006.xlsx-DEG_OISRas-Supplementary_Table_S2_Nodes_that_underwent_modulation_in_response_to_stimulation_by_the_RAS_node; AGM2-8--s007.xlsx-DEG_OISAKT1-Supplementary_Table_S3_Nodes_that_underwent_modulation_in_response_to_stimulation_by_the_AKT1_node; AGM2-8--s002.xlsx-DEG_CCL11-Supplementary_S4_Molecular_signature_of_the_network_in_response_to_increasing_frequencies_of_stimuli_to_the_CCL11_node

Paper: PMC12064993
